Paper: PMC4425984
Gene lists read by software from the paper's tables and supplementary files (Rummagene). Names were converted to human gene symbols, whatever the organism studied; row order is not kept.

Column: phy20003-e12388.nxml--Transcription_regulators
Genes (12): XBP1, MYC, KAT2B, ZFP36, BTG2, ACTN2, CREM, GATA6, CNOT7, CEBPD, KLF10, BHLHE40
